Paper: PMC6607443
Gene lists read by software from the paper's tables and supplementary files (Rummagene). Names were converted to human gene symbols, whatever the organism studied; row order is not kept.

Column: LSA-2019-00366_TableS1.doc-0-Gene
Genes (47): ESYT3 CAPRIN2 SPAG5 OFD1 ANKIB1 SH3RF2 EPAS1 MUC4 KY TAOK3 ZNF469 POU2F1 OTOG KMT2C PLK1 SPATA31A5 TOGARAM1 SAV1 JCAD KLK7 PHC3 CUL3 HCFC2 GLCCI1 DAZL DDX1 MUC5AC BICD1 MUC3A CIZ1 EMSY ARAP3 UBN2 SOX9 BCL2L11 ICE1 GP1BA QSER1 DMRTA2 SCRN2 NFYC ROR1 MUC5B MUC2 PPP1R9A KCNQ2 IRS1

Column: LSA-2019-00366_TableS4.xlsx-binders-Unnamed_1
Genes (38): CCL7 SPAG5 GLCCI1 MYO5A SON DLGAP1 BCL2L11 TP53BP1 BSN EML3 SACK1D ATMIN DNMT3A ZFPM1 WWC2 WWC1 AMOTL1 NEK9 WWC3 MAG MAP4 CAPRIN2 SLC9A2 CCL2 AMOT MAST1 CDADC1 AMOTL2 MUC4 OCA2 BMF OFD1 ZMYND11 RSPH3 MUC3A ICE1 RASGRP3 EAF2

Column: LSA-2019-00366_TableS4.xlsx-non-binders-Unnamed_1
Genes (28): EIF3C DDX1 NFYC UBN2 ZZZ3 KCNQ2 SH3RF2 QSER1 EPAS1 OTOG PLK1 KLK7 ANKIB1 DAZL CCL25 EIF2S2 EMSY SCRN2 POU2F1 ILK KY ITGAX EFL1 FMN2 KMT2C IRS1 PRSS36 MUC2

Column: LSA-2019-00366.nxml--Gene
Caption: experiments were performed on 19 synthetic peptides with high-scoring sequences, but only seven bound (**Table 2**)  Peptides synthesized based on favorable sequence comparisonsE4 (HPV)ZFPM1VP4 (Rotavirus A)CCL2SONMAST1CCL7PRSS36ITGAXMT/HEL (TMV)ZZZ3DNLJ2 (phage T5)DAZLFMN2ILKEIF4G3EIF3CCCL25EIF2S2
Genes (15): ILK EIF4G3 FMN2 EIF2S2 ZFPM1 PRSS36 ITGAX CCL7 SON ZZZ3 CCL25 CCL2 EIF3C DAZL MAST1

Column: LSA-2019-00366_TableS3.doc-0-Gene
Genes (17): HTATSF1 CCL7 ARAP3 CAPRIN2 ICE1 SON MUC3A SLC9A2 NIN TOGARAM1 CCL2 ROR1 GLCCI1 ZFPM1 OTOF GP1BA MUC4

Column: LSA-2019-00366_TableS2.xlsx-Sheet1-Unnamed_6
Genes (172): USF3 ECSIT ZMYM4 TAF3 AMER1 MDGA2 AGGF1 GRSF1 ALMS1 AKAP9 TNIP2 ZMYM3 MAP9 BCAS1 CDC42BPG CD248 RARA NAT10 MAPK8IP3 RASGRP3 MAST1 PABPC1 ARFGEF2 REPS1 STK4 TRAK1 PTPRH WNK3 DNAI4 THSD1 NCOA2 LCA5L BMAL1 VWA8 CCNB3 SON WEE2 YLPM1 TGM5 NHS TACC2 OTOF RFX7 FRG2C CDR2 ZFPM1 SEMG1 ETAA1 TNS3 MDC1 BMF SLC30A9 NFXL1 CASP8 FN1 PHC1 DTWD1 BMAL2 NTM IGF2R VIPR1 KMT2A KMT2C RHEX NPHS1 JCAD NOS1 IQUB NUFIP2 WWC1 PCLO MTCL1 CDR2L MUC4 KCNU1 TLK2 ASAH2 SRPK3 MRTFB MAG GSE1 SUGP2 MYLK PPP1R12A NETO1 KANK3 GPHN MLH3 DNAI1 BSN ADAR TPRX1 GHDC MECP2 NEK9 CALR3 SGO2 GP1BA HUWE1 PML ALPK3 GFOD1 ICE1 CYTH3 AKAP5 DAXX EGR4 RIMS1 AMOT EDNRB CROCC DYNC2I2 IL2RA FUBP1 NUP62 MPHOSPH9 ALCAM SPEN SLC24A1 ADARB1 LRBA ACOXL SLBP ATMIN OTUD1 RIMS2 CSTF1 CLSPN ZMYM6 KMT5B STS OPTN PKP2 FRG2 ZBTB5 SEMG2 RUFY4 MMP26 TCEA2 NRF1 WNK1 SPAG5 GRIN1 CIZ1 WWC2 CDKL3 IFFO1 ZNF19 CSMD1 CD101 OFD1 NIN MORC3 ANK3 AHCTF1 FSTL1 ANK2 CREM TRIOBP DDX24 OBSCN PODXL TET2 FHAD1 ITIH4 MUC16 SOX6 EXOC4 AGRN NHSL1 DLG5 DDHD1
